Paper: PMC9826237 (part 1 of 2)
Source: Rummagene, which extracts columns of genes from supplementary tables. Genes are given as human symbols even where the study used another organism, and not in the table's order.

Column: CBF-40-718-s006.xlsx-cDC1a-gene
Caption: g:Profiler, 37 after removing genes coding for ribosomal proteins and pseudogenes (Supporting Information: Table **S2**)  Table S2: Input files and run parameters for g:Profiler analysis of publicly available scRNAseq data from mouse spleen DCs. scRNAseq data from mouse spleen DCs were downloaded from GEO (GSE137710) (1), and processed with the R package. Seurat v4.05 was used under RStudio v4.1.5 (34). We applied the “FindAllMarkers” to identify differentially expressed genes (DEGs) among all genes by using Wilcoxon rank sum test. To assign cDC1, cDC2 and monocyte identities, we referred to the original cell types from Brown and coworkers (1). We selected only genes that showed: 1) a minimal expression (min.pct ≥ 2%) in at least one cluster; 2) an adjusted P‐value ≤ 0.05; 3) an average log2‐fold change (logFC) ≥ 0.2. The table contains 19 spreadsheets, i.e. one for each cluster embedded in the UMAP (see fig. S3), and one reporting “Legend & Run Parameters”. Note that the GO terms involved in oxygen sensing and hypoxia significantly enriched in the cDC1c cluster reported in fig S3 are indicated in red in the “cDC1c” spreadsheet  Click here for additional data file
Genes (44): CKB PSMB9 RPL37 PDIA5 PLAC8 RPL13A GUSB RPL15 RPL32 GPR171 RAB7B PPT1 RPL17 XCR1 CD8A RPL10 CD52 PKIB PLBD1 RPS6 SEC61G TIFAB FUCA1 PTPN18 MAN2B1 MPEG1 ATP5IF1 CYB5A MRPL42 P2RY14 TBCA S100A11 MTPN CLEC9A ALOX5AP TNNI2 EEF1B2 CD81 TALDO1 POMP RPL4 CST3 RPS11 NAAA

Column: CBF-40-718-s006.xlsx-cDC1a-Gene_list_devoid_of_ribosomal_proteins_and_pseudogenes
Genes (35): PTPN18 EEF1B2 MTPN SEC61G XCR1 PDIA5 TBCA PLAC8 PPT1 CD52 FUCA1 S100A11 ATP5IF1 PLBD1 NAAA MRPL42 CST3 CD8A P2RY14 GUSB TNNI2 CKB GPR171 POMP CLEC9A TALDO1 MPEG1 TIFAB ALOX5AP CD81 RAB7B CYB5A PKIB PSMB9 MAN2B1

Column: CBF-40-718-s006.xlsx-cDC1b-gene
Genes (162): CYB5A CADM1 GYPC JUNB ARF6 RGS2 CD180 PIK3R1 ADAM8 WDFY4 CCL3 CD24 PTGIS DUSP2 CREG1 CXCL9 LPAR6 SLCO3A1 IER3 TIFAB CLEC9A TPCN1 SLC25A20 ZFP36 DYNLL2 SCIMP P2RY14 PLPP1 ID2 GM2A DUSP1 TENT5C NRIP1 SLAMF8 SRGN NFKBID RNF19B ATP5IF1 DNASE1L3 PKIB CD81 TNPO3 MAN2B1 CST3 ATP6V0E1 CYSTM1 MAST4 LGALS3 SERPINB9 TMSB4X TRIB1 RALA NUDT9 CD9 TXNDC15 LAPTM4B RPLP1 PIM1 CSF2RB AIF1 CENPV AGPAT3 NFKBIA PLEK EGR2 BTG1 MAPKAPK2 TBCA CCL4 NR4A1 ST8SIA4 GPR65 NR4A3 PIANP EEF1B2 SGMS1 CD52 PPP1R2 HSD17B11 WNK1 GPD2 ASPH GPR171 TNS3 SLC8B1 PDIA5 PLEKHO2 TXN BTLA TNFAIP2 PPP1R11 WDR91 ODC1 GUSB NR4A2 HAVCR2 GADD45B OLFM1 TTC39A HEPACAM2 JUND CCRL2 TRIM35 SPAG9 RPS11 ATP5MK CXCL16 GCSAM ARF4 AHR NCOA7 ATOX1 SKIL CSRNP1 CD8A HHEX TAMALIN MPEG1 PPT1 SLC3A2 ATF3 RGS1 CD14 RILPL2 NAAA CLIC4 IER5 CD86 RAB11FIP1 PPFIBP2 KCTD12 GPCPD1 FNDC5 CD83 PLBD1 PI4K2A ORAI1 ST3GAL5 SP140 RAB7B CD207 MCL1 SLC16A6 EVI2A SELENOS GABARAP ILDR1 PSAP RAB10 GNA13 RNF157 FNBP1 RPS28 ETV3 UCP2 RPL37 XCR1 TUBB6 TAGAP FUCA1 RGS10 MLEC

Column: CBF-40-718-s006.xlsx-cDC1b-Gene_list_devoid_of_ribosomal_proteins_and_pseudogenes
Genes (158): TENT5C SKIL GYPC WDFY4 TIFAB GADD45B TRIB1 CCRL2 NR4A1 CD207 MAN2B1 TXN PKIB ASPH CENPV ATF3 PDIA5 CD8A SLCO3A1 PIM1 RAB10 EGR2 NFKBIA SGMS1 RGS10 DUSP2 GPR65 UCP2 PIANP DUSP1 GABARAP TNFAIP2 NR4A3 SRGN CD14 MCL1 CXCL16 ODC1 BTG1 AGPAT3 SLC8B1 MPEG1 RNF19B CYSTM1 SLC25A20 CLIC4 CCL4 CD86 SP140 KCTD12 SPAG9 GCSAM PSAP NR4A2 CD180 PLEKHO2 SERPINB9 JUND NUDT9 AIF1 ST3GAL5 NFKBID GPR171 TNPO3 PLPP1 CD81 LAPTM4B IER3 MLEC WNK1 TAGAP GNA13 PPFIBP2 CXCL9 ARF4 SLC16A6 ADAM8 TMSB4X TUBB6 GM2A TAMALIN PPP1R2 TRIM35 RAB11FIP1 GPCPD1 ZFP36 FUCA1 SCIMP ARF6 EVI2A TXNDC15 ILDR1 TBCA SLAMF8 ATP5MK TNS3 CLEC9A PPP1R11 ORAI1 CD9 EEF1B2 NAAA FNDC5 SELENOS PTGIS RALA GPD2 CYB5A PIK3R1 PLEK PPT1 ST8SIA4 HHEX RAB7B MAPKAPK2 CCL3 CADM1 TTC39A CST3 RGS1 XCR1 ATP5IF1 LGALS3 NRIP1 ID2 CD24 JUNB PI4K2A BTLA WDR91 P2RY14 DYNLL2 MAST4 ATP6V0E1 NCOA7 TPCN1 FNBP1 RNF157 PLBD1 DNASE1L3 CSF2RB RGS2 IER5 HSD17B11 SLC3A2 RILPL2 OLFM1 CSRNP1 CREG1 CD83 CD52 HAVCR2 ATOX1 LPAR6 HEPACAM2 AHR GUSB ETV3

Column: CBF-40-718-s006.xlsx-cDC1c-gene
Genes (311): ARSB ITPRID2 TMSB10 NRIP1 SMDT1 PURB RAB7B UQCC3 DCP2 ITGAL POU2F2 RPL38 TPT1 CHD7 ERO1B PPFIBP2 CALR LMNA HEPACAM2 UCP2 ROMO1 FUS PLEKHO2 YWHAZ ATP5MG AFF1 NAAA UGGT1 MARCKS RPS29 EIF4G3 RPL36 GRK2 CEBPB HNRNPA0 RPLP2 CELF1 CYSTM1 DDX17 RPS26 SLCO3A1 ELF4 PTPRJ TNNI2 PTMS IRF2BP2 TOMM7 POLR2A PHC2 GPR65 PIK3C2A RPL37A PLEKHO1 TTC7A PTPN18 TBC1D9 RAB11FIP1 TNKS2 MEF2D UQCRH DDX3X TM6SF1 JDP2 MAP4K4 NECTIN1 TSSC4 UBE2Q1 ITGAX EEF1B2 ATP1B3 CSF2RB ATP5F1E ACE TRIM35 SCAND1 GNG2 TBCA TLN1 MRPL52 CYFIP2 MTPN P2RY14 RPLP1 TMEM256 SGMS1 RPL35 CD44 ACTN1 RNF19B TM9SF2 GUSB ADAM8 ECE1 P4HB BTLA NSMAF TNS3 RPS20 FNDC5 DDX3Y TNFAIP2 SGPL1 ODC1 LRRK2 PKIB KCTD12 COA5 RAB8B MOB1A PPT1 EFHD2 RPS16 LMO4 UHMK1 ABR SRF NDUFC1 JARID2 COX17 CD8A COX14 CCDC12 PIK3CB DOCK5 IRF8 CD36 TMEM160 RPL37 PBX1 TRIM25 TRPM2 FNBP1 TRIB1 NR4A1 INPP5D PPP1R14B ATP1A1 LBH MBNL1 NIBAN1 SELENOW RBMS1 DOCK10 RPL23 RPS14 PSAP RC3H2 RPL30 AHR ITGB1 CXCR4 CXCL9 RRBP1 RPS19 EIF5B UBTF ADGRE5 TBC1D8 PICALM PMF1 UNC119B DPY19L1 EIF3A TENT5C ZFP36L1 GFPT1 GPD2 MLEC CLIC4 UQCRQ FOSL2 XIAP WDR26 RPS8 WDR89 RPL28 ATP5IF1 CDK14 PIK3R1 MAN2A1 PI4K2A DNASE1L3 CRIP1 RPN1 ITPR1 AKAP13 NCOA7 CAMK1D SOD1 NUDT3 NEDD4 PTBP3 SERF2 ITGA4 TARDBP HNRNPUL2 FLT3 PCBP2 RPL34 GPR132 RPS12 ATP2B1 RPL41 TGFBI EFR3A NDUFA2 CANX PPP2R5C MAST4 LARP4B ADAM19 SOWAHC LRRC8D CYTIP BOLA2 NCKAP1L NAA15 RAB10 OST4 DPYSL2 HNRNPH1 ANKRD44 RASGRP3 AP2B1 RPS27 NSA2 CDV3 TNRC6A ZNRF2 NR4A3 CLTC BCL6 SYNRG CHSY1 EPB41L2 ARAP1 SRP9 RPS27L ATP8A1 ATP5MK RPL12 DENND1B NAGA BTG1 RALA SYNJ1 SDC3 ST6GAL1 TXNDC15 PRKAR2A RPL39 CADM1 BACH1 FBXW11 ATOX1 NR4A2 SEC61B LSM6 TPCN1 HIPK1 AKNA MCL1 CST3 COPS9 BRD2 RPL36A SNX24 CENPV WDFY4 TRIP12 HSP90B1 NDUFAF8 MIDEAS HNRNPAB PIANP KDM7A RPS10 MPEG1 DOCK2 RBPJ SLC8B1 HK2 RPL35A KIT GNA13 TMA7 FLNA DOT1L YWHAG COX7C ARIH2 NUP210 RPS28 TAB2 POLR2L DDX6 UQCR11 RPL32 SSH2 TNPO3 RPL22 PREX1 HSD17B11 LMBRD1 RPS21 TMEM229B TMCC1 RPS15 RPS18 CLEC9A XCR1

Column: CBF-40-718-s006.xlsx-cDC1c-Gene_list_devoid_of_ribosomal_proteins_and_pseudogenes
Genes (277): PI4K2A TMCC1 CHD7 DPY19L1 COPS9 UBE2Q1 CCDC12 PIANP DOCK5 ARAP1 GNA13 EIF5B CXCR4 LRRK2 EIF3A CYFIP2 SYNJ1 CRIP1 LMNA PPT1 TBC1D8 NAAA ADAM19 CLEC9A CYTIP SRF MTPN PTPRJ UHMK1 POU2F2 PSAP NR4A1 MAN2A1 RNF19B INPP5D PPP2R5C TBC1D9 CDV3 ZNRF2 LRRC8D PBX1 CEBPB LMBRD1 UGGT1 RC3H2 ROMO1 LSM6 HNRNPAB ATP1B3 ST6GAL1 NCKAP1L SCAND1 CD8A WDFY4 ITGB1 TXNDC15 TPCN1 FNDC5 CYSTM1 AFF1 PIK3C2A XIAP UCP2 RAB7B ATP5IF1 FLNA CELF1 CD36 RBPJ ATP5F1E SEC61B ATP5MG KDM7A GUSB JARID2 FUS UQCRH ITGAL ITGA4 HK2 YWHAG WDR89 PREX1 HEPACAM2 LBH RRBP1 TNRC6A NUDT3 SOWAHC UQCRQ RALA CADM1 DDX17 ADAM8 GPR65 HNRNPH1 BRD2 CLIC4 TARDBP ADGRE5 DDX6 ATP5MK HNRNPUL2 DOCK2 TM6SF1 MCL1 ELF4 ATOX1 SSH2 AP2B1 ITPRID2 NEDD4 ABR ACTN1 CAMK1D DDX3Y IRF2BP2 PMF1 SDC3 POLR2L NUP210 DDX3X GPD2 FOSL2 TNS3 UBTF TNPO3 PPP1R14B PRKAR2A FBXW11 ECE1 EEF1B2 MRPL52 MEF2D NSMAF TLN1 ATP1A1 MPEG1 CLTC TRPM2 RAB10 NRIP1 HSP90B1 PPFIBP2 PHC2 AHR DOT1L PIK3R1 BTG1 GFPT1 ATP2B1 HNRNPA0 EPB41L2 COX14 RBMS1 NR4A2 ARSB NDUFAF8 DNASE1L3 TMEM160 TOMM7 ATP8A1 BTLA CST3 TAB2 PCBP2 TNKS2 SNX24 UQCC3 CHSY1 LMO4 GRK2 PLEKHO1 UQCR11 TNFAIP2 BCL6 SMDT1 NR4A3 CENPV SOD1 AKNA PICALM LARP4B NECTIN1 EIF4G3 FLT3 NIBAN1 SERF2 NDUFA2 MOB1A EFHD2 JDP2 TNNI2 MAST4 SGPL1 UNC119B MARCKS TENT5C ACE CD44 NAGA WDR26 DCP2 TPT1 ERO1B SYNRG PTPN18 TMSB10 MBNL1 CANX SGMS1 RASGRP3 TMEM256 GNG2 TMA7 PURB P4HB CXCL9 RAB11FIP1 NCOA7 MLEC RAB8B TM9SF2 TRIM35 DOCK10 ARIH2 ZFP36L1 CDK14 BOLA2 TGFBI BACH1 ANKRD44 DPYSL2 PTBP3 POLR2A GPR132 YWHAZ COX17 TTC7A KCTD12 ODC1 TMEM229B TRIM25 ITGAX TRIB1 OST4 NDUFC1 CALR SELENOW NSA2 SRP9 ITPR1 PTMS AKAP13 TBCA TSSC4 TRIP12 COA5 EFR3A HIPK1 PKIB DENND1B HSD17B11 CSF2RB XCR1 MAP4K4 P2RY14 MIDEAS PLEKHO2 NAA15 FNBP1 COX7C KIT IRF8 SLCO3A1 PIK3CB SLC8B1

Column: CBF-40-718-s006.xlsx-cDC1d-gene
Genes (663): RPAIN RPL14 MRPL34 FAM162A SNU13 BOLA1 HNRNPDL SRSF3 CTBP1 TIMCC PARP1 HIGD1A PRIM1 TFDP1 TK1 USP1 LAGE3 MRPS18C SLC29A1 SLC25A4 PPP5C AKT1 NUP62 HAT1 HSP90AB1 RBMXL1 TIMM50 OAZ1 MMS22L ARL6IP6 SSNA1 SF3B4 PYCR3 DHFR DNMT1 UQCRB STMN1 NUCLEOLIN ATP5PB VDAC2 UBE2I RACK1 CYC1 CLNS1A PEBP1 GPX4 ATAD3A ERP29 CD24 RAN SLC25A5 HPF1 RPS17 PRDX2 DPY30 MRPS18A SUMO2 COTL1 NAP1L1 CKB HAUS1 PFN1 PPP1R14B COX7A2 NDUFA5 CISD2 AHSA1 MRPS11 DUT CBFB EEF1G DSCC1 TKT GPAA1 RPS27L PPIL1 ANP32B ATP5F1E ACP1 EXOSC7 CRELD2 RPN2 NUDT21 MEAF6 MRPL18 STIP1 IDH3A PDIA3 MCM5 ZMYND19 CHCHD1 NSUN2 YWHAQ NME1 CDCA7L ABRACL EMC8 RPA1 SRSF2 MRI1 GATM FAM111A MRPL23 MRPS34 DMAC1 ATP5MC1 PSAT1 IMPA2 ANAPC11 PSMA7 TMEM14C METAP2 HSPD1 PYCARD ELOF1 GRPEL1 CCT2 NOP56 RUVBL2 MDH1 EIF3B DNAJC19 HMGB2 SFXN1 SEC13 PSMA4 NDUFB11 PFDN6 TPI1 SNRPD3 RSL24D1 SUMO3 EMC10 FKBP2 PPM1G DTYMK ANXA6 CDK1 POLR3K NASP G3BP1 NDUFS7 ARL6IP4 NME4 OSGEP HSPA8 TCF19 UBA1 NAA10 SRSF7 ACTR3 WDR77 SET CISD1 NDUFA12 CALM1 MACROH2A1 UCHL5 RPA2 AK2 NAA50 NXT1 PITPNA ATP5IF1 EIF1AD MPC2 PARK7 SF3B5 HINT1 NDUFC1 CHCHD4 SNRPD1 EWSR1 MCM6 MRPS14 CFDP1 LSM5 MCM2 NMRAL1 MAZ CDK4 CBX1 TYMS E2F1 RWDD1 RFC4 APEX1 UHRF1 FKBP3 TMSB10 EIF2S2 BEX3 NDUFB10 HSPBP1 DOHH LSM7 PCBD2 SEPHS2 ETFB PAK1 COX5B RBX1 VDAC1 QDPR TP53 PGD AIMP2 MCM4 POLR2L AKR1A1 UBAP2 NPM1 CBX5 RPF2 RBM3 MRPL20 UQCC2 CRIP1 GMNN CCND3 CNBP STUB1 CLPP LLPH PDCD5 SNRPB TXN EBNA1BP2 NUBP2 GALK1 PSMA5 COX6C LSM8 DTL UNC119 ADK COMMD1 IFRD2 THOC7 ST6GALNAC4 EIF2S1 RSL1D1 MTCH1 MAD2L2 PTMA GCNT2 CCT3 ATP5MC3 OARD1 YBX1 EIF3G U2AF1 OSER1 TXNL4A MAGOHB H3-3A PSMB2 HNRNPA3 NRM EIF6 RPL15 PPIF RFC1 GNPNAT1 PNP MRPL14 SMC1A TIMELESS COQ2 FLNB EEF1E1 BCCIP ATP5PO HNRNPA2B1 LYAR PRMT1 EZH2 RANBP1 SELENOH HDDC2 ADH5 REXO2 CCT8 EIF3A THYN1 TIMM13 CCND1 C1QBP GTF2A2 CKS1B WBP11 TRIM28 POLE4 LSM2 RFC3 MRPL16 MYDGF ZNRD2 PSME2 RRP15 HNRNPF MRPL50 GART STOML2 BATF3 VAPA BANF1 KMT5A ALYREF POP5 NUDCD2 OST4 EIF4A1 ATP5PF NDUFB2 YBX3 DBI RFC2 SSU72 COX6A1 SDHB CENPM PHB2 RP9 ZNHIT3 MTX2 PPIE SIVA1 PSMB8 TLE5 PSIP1 EIF1AX NDUFV2 EIF4E RPL31 ARPC1B ACAT1 LIG1 RNF7 PCBP1 SPC24 PGAM1 MRPL57 SMS CACYBP SFR1 DTNBP1 RRP1 P2RY14 METTL1 TUBB SNRPC MAGOH DDOST PHGDH HELLS NIP7 BAX CYCS TMEM256 FBL SF3A2 PPP1CA PSMB6 CUTA MRPL15 RPL8 SAE1 PSMD7 DNAJC9 PPID HACD2 FMC1 DEK WDFY4 RNASEH2A LSM6 SNRPA POLR2F SERBP1 RNF126 NDUFB6 EIF4H MRPL36 RBBP7 RPP30 NHP2 GFER EIF3C GINS2 ORC6 RPL36AL SSB ELAVL1 RPS8 SF3B2 NFU1 AKIP1 TIMM17A TIPIN GLRX3 TOMM40 HNRNPAB UQCRC1 PHF5A FCF1 PGLS EMG1 MRPL12 IPO5 SNRPD2 BOLA3 TALDO1 POLD2 PKM TMA7 PPAN TMPO NIFK NSMCE4A MRPL28 GADD45GIP1 H2AZ1 POLR2K PA2G4 HMGB1 DNAJC24 MRPL51 TRA2B TMEM238 ETFA KGD4 TSFM MRPL33 ANAPC5 EXOSC5 NELFE SHMT2 NOP10 PTGES3 UMPS TECR MCMBP PCNA UBE2N MDH2 NOP16 SNRPG ABHD17A RPA3 GNB2 GNL3 CDK2AP1 RAD23B TEX30 NDUFA3 AGPAT5 PDAP1 POLR1F PPIA DCTPP1 HSP90AA1 COPS6 WDR12 SDF2L1 SMN1 VRK1 UQCR10 PSMA2 BCL7C LGALS1 LSM3 IDH2 ANP32E COX7C WDR18 ARL1 TOMM5 MLEC SLBP PIN1 TMEM109 EXOSC3 HSPA9 NDUFB7 HDGF NUTF2 DDX39A ATP5PD SMCO4 EMC6 NOLC1 SMYD2 CSRP1 GPS1 PRPF19 TPM3 HDAC2 COX5A SMC6 TCP1 NDUFAB1 CFL1 NANS HPRT1 ENY2 HMGN1 SNRPF UBE2K GINS4 COXFA4 ATP5MC2 EIF5A STRAP HMGN2 MRPL41 TAGLN2 MRTO4 NUBP1 PAICS POLE3 TOPBP1 ANXA1 NONO HNRNPU MIS18A KLRK1 CETN3 RCC2 SRM HAUS4 RPS2 SAP18 NUP43 NME2 MICOS10 NAA38 ATP5MF UQCR11 PTRH2 SNRPE PPT1 MCM3 RFC5 DNAJC2 IRF8 SSRP1 MRPL55 MIF SMC2 LSM4 FEN1 ATP5ME NAAA MRPL40 BAG1 FKBP4 PPP1CC CCT7 PRPF38A ARPC5L UBA2 TMEM147 CDCA7 NSMCE2 HNRNPK HNRNPD LDHA RBBP4 ASF1B ATAD2 VPS29 PKMYT1 CHCHD6 HAUS8 DNAJA2 NOP58 UBE2S GPR171 EXOSC8 RNASEH2C BAD TSG101 MRPS24 SRRM1 SARNP BZW2 ENO1 U2AF2 PPIH DNAJA1 DYNLL2 USP50 SRPK1 SYCE2 CALR NUDT5 MRPL42 ERH MRPL17 NUDC POMP DKC1 NR2C2AP PSMD14 GSTO1 SRP9 POLA1 TCEAL9 COPS3 GAR1 CBX3 PGP SIGMAR1 RPS26 MRPS26 ARPP19 POLR2G UBE2M SF3B6 UNG YWHAE SNRNP40 VDAC3 IMPDH2 ZMAT5 TSN RBM17 HSPE1 PSMB5 MBD3 FXN COX7B UCHL3 CENPW NCAPH2 RRS1 TUBA1B APRT FARSA NSMCE1 TXNL1 ELOB RALY SNRPA1 RNASEH2B NDUFA9 RRM1 GAPDH MCM7 MRPS15 RAD23A PPA1 PFDN4 C1D CHAF1B PRDX1 SPTSSA BOLA2 DDX39B ATP5F1B MRPS28 ZDHHC16

Column: CBF-40-718-s006.xlsx-cDC1d-Gene_list_devoid_of_ribosomal_proteins_and_pseudogenes
Genes (621): UQCRC1 MYDGF PPIL1 PGP DEK TEX30 COPS6 RALY PTRH2 HNRNPU RRM1 FAM111A LLPH CNBP TMSB10 VAPA HINT1 RBMXL1 ATP5PO LSM3 UBAP2 ATP5MC1 SNRPG DUT CCT7 ATP5IF1 YWHAQ HMGB2 CTBP1 NDUFB6 PIN1 EXOSC5 NDUFB11 STOML2 SRPK1 CDCA7L TK1 DTNBP1 GPAA1 ETFA HMGN2 PSIP1 ZNHIT3 TIMM17A COPS3 BEX3 SNRPD2 HSPA8 PSMB8 EIF2S1 EXOSC8 METAP2 PSMA4 RSL1D1 RPA3 TSFM FAM162A CD24 PDAP1 DBI BAX CCT3 POLR2L TIMM13 H3-3A EWSR1 NDUFA9 FMC1 DOHH CCND3 CDK4 RBBP7 TMA7 NAA50 HPF1 UQCR11 CDK2AP1 COTL1 SET COX6C UCHL3 SEC13 ST6GALNAC4 RPA1 MAGOHB PPIA NME1 SNRPD3 EIF2S2 ELOB DSCC1 RNASEH2A SF3A2 RSL24D1 AHSA1 HAUS4 CBX3 NDUFA3 HNRNPA2B1 LYAR MTX2 CRELD2 ATP5MF ARL6IP6 PCNA SFXN1 PRMT1 TIMCC CSRP1 MDH2 NOP16 SMN1 ATP5ME SRP9 EMG1 NUBP1 ATP5F1E CFL1 NME2 FKBP4 TMEM147 LIG1 SPTSSA PTGES3 NOLC1 COMMD1 GLRX3 SRSF7 CHCHD6 PRPF19 CCT8 PPAN PSMD14 SF3B2 NSMCE4A TXNL1 C1D THOC7 OAZ1 STRAP SMYD2 COQ2 USP50 DNAJC2 EIF4E MMS22L RPA2 YBX3 LSM6 NIFK RAD23B EEF1E1 MRI1 NOP10 APRT U2AF1 LSM8 CHCHD1 SSRP1 COX7C DNAJA2 POLA1 ERH IDH2 PTMA POLR2G ACAT1 VDAC3 EXOSC3 COX7B ALYREF TSN LSM5 HAUS1 REXO2 RBM3 THYN1 BAD ZDHHC16 ATP5F1B DMAC1 UBE2I WDFY4 GADD45GIP1 AK2 COX7A2 DNAJC9 CYCS NASP CCND1 ATP5PD GRPEL1 PSME2 ANP32B COX6A1 SDF2L1 RAD23A CACYBP TOPBP1 GMNN RFC3 IFRD2 IRF8 PPP1CA BOLA1 PPIF NSUN2 NDUFB10 PNP TIMELESS CYC1 HACD2 PARK7 CDCA7 NCAPH2 SPC24 PRDX2 C1QBP RPAIN CHAF1B GALK1 BATF3 PARP1 YBX1 SELENOH DNAJC19 GNL3 SIGMAR1 GINS2 NUDC ERP29 EIF6 GINS4 TXNL4A TXN PPP5C SRRM1 SNRPD1 MIS18A NONO TIMM50 PPP1R14B NUDT21 ZNRD2 SF3B5 MTCH1 SMCO4 TCEAL9 DTL WDR18 PHF5A LGALS1 HSP90AB1 SDHB DYNLL2 GTF2A2 NAAA ATP5PB UNG NAA10 WDR12 MCM4 VDAC2 CCT2 UBA1 G3BP1 IMPDH2 PPIE CALR VPS29 UBE2N TMEM109 OSGEP TP53 FARSA SNRPA WDR77 GAR1 TUBB NRM HDGF PRIM1 CUTA MICOS10 NUDT5 CBX5 BZW2 POP5 RRS1 POLD2 HDDC2 POLR3K NDUFAB1 SERBP1 ACTR3 UNC119 TOMM5 RANBP1 GNB2 PFN1 ANXA6 FCF1 EIF4A1 AIMP2 NPM1 HNRNPAB CKS1B ANAPC5 MCM5 RFC2 PPID NSMCE2 COXFA4 PITPNA RNASEH2C TAGLN2 MBD3 DDX39B ZMAT5 TMEM238 PPT1 NXT1 POLR1F SYCE2 SIVA1 HSPE1 E2F1 MPC2 NDUFB2 USP1 CHCHD4 ENY2 SLBP TMEM256 SFR1 BAG1 BCL7C CENPM NOP58 TMPO CBFB SSNA1 HAUS8 GFER EIF3B BOLA3 NUCLEOLIN GPS1 DCTPP1 NAP1L1 SLC25A4 FXN GATM ASF1B COX5A NUBP2 SAP18 ETFB RBM17 SNRPF LAGE3 GPX4 HNRNPA3 UBE2M ENO1 TOMM40 KMT5A EIF1AD HSPA9 SRSF2 SNU13 MAZ CISD2 TALDO1 RAN ZMYND19 ARPC1B PHGDH NDUFV2 PSMB6 MCM3 ATAD2 NAA38 MCM7 AKT1 EMC8 CKB OARD1 SARNP SUMO2 UBE2K AKIP1 MDH1 GSTO1 UQCRB FBL NDUFA5 HNRNPDL P2RY14 RPF2 QDPR YWHAE RFC4 DPY30 EXOSC7 NANS MEAF6 ARL1 NUDCD2 MIF MAD2L2 RNASEH2B DNMT1 TCF19 GNPNAT1 PA2G4 NUTF2 NR2C2AP EIF5A PDCD5 NDUFA12 NIP7 SNRPE CISD1 HDAC2 PPA1 STUB1 EIF3G RNF7 PSMA7 FKBP3 PAICS TRIM28 EIF1AX TMEM14C TLE5 HMGB1 PKM SNRNP40 SNRPB PYCARD PSMA2 UQCR10 PEBP1 ANP32E PPM1G SNRPC TIPIN MAGOH PGLS U2AF2 RCC2 ATP5PF TFDP1 METTL1 SF3B6 ELAVL1 HSPD1 APEX1 FEN1 IDH3A PYCR3 TECR MCM6 TUBA1B HNRNPK HAT1 BANF1 ATP5MC2 TRA2B EMC10 HIGD1A SUMO3 SEPHS2 RACK1 PDIA3 VDAC1 EEF1G RFC5 ADK DTYMK GCNT2 MACROH2A1 SRSF3 UCHL5 MCMBP ORC6 RWDD1 PGAM1 GPR171 GART PPP1CC SMC1A UHRF1 TSG101 ARL6IP4 CFDP1 ARPC5L NUP62 DNAJA1 LSM4 SMS TCP1 HNRNPD OSER1 PHB2 NDUFS7 PSMB2 POLE3 PSMA5 SNRPA1 NSMCE1 RP9 PKMYT1 ACP1 DNAJC24 H2AZ1 POLR2K BCCIP PSAT1 UQCC2 NELFE STMN1 FLNB SF3B4 HELLS ATAD3A RNF126 ATP5MC3 NMRAL1 NFU1 NUP43 SRM CBX1 RBBP4 PFDN4 EIF3A MLEC CRIP1 ANXA1 HPRT1 EIF4H PCBP1 ANAPC11 RUVBL2 ADH5 GAPDH KLRK1 HSP90AA1 STIP1 CENPW LSM2 LSM7 RRP15 PRDX1 SMC6 ABRACL WBP11 IMPA2 UMPS HNRNPF SLC29A1 PAK1 SAE1 PRPF38A ARPP19 POMP NME4 PSMD7 AKR1A1 PCBD2 DKC1 NOP56 TPM3 PFDN6 EBNA1BP2 HMGN1 VRK1 DDX39A EIF3C PPIH AGPAT5 CALM1 POLR2F SHMT2 SLC25A5 TKT RRP1 SSB DDOST ELOF1 MCM2 DHFR COX5B CETN3 LDHA FKBP2 TPI1 RBX1 UBE2S IPO5 EMC6 ABHD17A RFC1 CLNS1A NHP2 BOLA2 CLPP CDK1 NDUFC1 PGD SMC2 PSMB5 NDUFB7 OST4 HSPBP1 TYMS SSU72 UBA2 EZH2 POLE4

Column: CBF-40-718-s006.xlsx-cDC2a-gene
Genes (198): NFE2L2 SLC15A3 TMEM176A SNX20 LAMP1 RNF130 CRTC3 DDX5 NR4A1 PMAIP1 ZFP36L2 COQ10B MAFF B4GALNT1 BTG1 PLAUR NFAM1 YPEL3 SLC25A33 KLF13 CSF1R TMEM176B TYROBP ZEB2 ADGRE1 RHOB LY86 IFITM2 RRAD FOSL2 SIRPA IL1R2 CHD7 FAU PPP1R15A ISG15 RPS13 FTH1 SPTY2D1 PLEK PTP4A1 PVR PTGS2 IFRD1 GPR132 MMP12 ACP5 TUBA4A MYCBP2 CTSC PTPRC SAP18 BASP1 NR4A2 JUNB PIM3 PNRC1 PPM1G CTSH LST1 ITGAX RAMP3 PPP2CA KRAS CWC25 CD83 P2RY10 TMED5 TSPAN13 NAPSA TOB2 B2M REL NINJ1 NLRP3 EIF1 PDE4B CYTIP GNGT2 PIM1 MAP4K4 UBL3 SRGN ZFP36 TPD52 CTSZ IFI30 CSRNP1 CD86 CD68 NCF2 EMD DUSP1 TGM2 CCRL2 KLF6 JUND IGSF6 UNC93B1 TSC22D3 CD300A KLF4 NRROS TRAF1 MCEMP1 SPNS3 LTB CYBB SAT1 NEURL3 EPRS1 AGPAT4 RPS9 NFKBIE OTULINL S100A4 LGMN STK17B CYBA SMIM3 ATF3 DYNLT2B SLC3A2 FGL2 PLK3 TGFBI JUN PRDX6 NR1I4 GFPT1 LITAF TNFAIP8 IFI27 TGIF1 RGS2 CYRIA DDX3Y RNF149 IL1B LIN54 H3-3B DUSP5 LAPTM5 CRLF3 S100A6 HERPUD1 RGS1 USE1 SYNGR2 IER2 GPR35 FLVCR1 TRPS1 NDEL1 RAP1A DENND4A IFNGR1 PXDC1 CLEC6A EMB CDKN1A IL2RG NFIL3 UBC CD53 OPA3 IL21R CTSS TGFB1 FOS GOT1 RPS27 EVI2A SHISA5 FCER1G SPI1 UBALD2 ZFP36L1 MAPKAPK2 IER3 CTSA PTAFR KLF2 CD74 VPS37B ARL4C NABP1 NUAK2 RUNX3 GSR THEMIS2 BTG2 CREM FOSB ZFAND5 FYB1 GMFG STAP1

Column: CBF-40-718-s006.xlsx-cDC2a-Gene_list_devoid_of_ribosomal_proteins_and_pseudogenes
Genes (195): TSC22D3 TSPAN13 ZFP36L2 ACP5 MAPKAPK2 CCRL2 TRAF1 KLF13 YPEL3 COQ10B TRPS1 B4GALNT1 CD83 NINJ1 NCF2 ITGAX S100A4 SLC25A33 CD53 ADGRE1 MAP4K4 CTSA TNFAIP8 FOSL2 KLF6 CSRNP1 NABP1 CYBB CHD7 BTG1 P2RY10 TMEM176B SHISA5 NR1I4 CYRIA GPR35 EMB ZFP36 PNRC1 NRROS FCER1G PPM1G TGFB1 UNC93B1 SLC15A3 IFITM2 PTP4A1 RRAD PTPRC TMED5 PTGS2 MCEMP1 IL1B GFPT1 GPR132 B2M LTB SMIM3 SAP18 JUNB CD74 S100A6 LAPTM5 FYB1 USE1 TUBA4A REL RAP1A FOS TGM2 CTSZ GMFG TMEM176A CREM VPS37B PVR OTULINL RAMP3 SAT1 LAMP1 SRGN PRDX6 NDEL1 CYTIP ARL4C KLF4 RUNX3 IGSF6 PLK3 NFE2L2 CYBA CRLF3 AGPAT4 MYCBP2 UBALD2 LIN54 NAPSA SLC3A2 PXDC1 TYROBP NFIL3 JUN NR4A2 MAFF IL2RG NUAK2 THEMIS2 DUSP1 JUND DDX3Y PDE4B HERPUD1 ISG15 PIM1 LGMN CD86 DDX5 MMP12 ATF3 CWC25 FLVCR1 ZFP36L1 H3-3B LITAF RGS2 UBC IER3 SPNS3 NFAM1 BASP1 RNF149 PPP2CA TGIF1 SYNGR2 IFRD1 FOSB PMAIP1 NR4A1 IFI27 CTSH EPRS1 TOB2 SPI1 SPTY2D1 OPA3 CD68 DYNLT2B EIF1 KLF2 CD300A EVI2A TPD52 SNX20 GNGT2 FGL2 UBL3 CTSS GOT1 PLEK EMD FTH1 GSR SIRPA CSF1R TGFBI PTAFR IER2 NLRP3 STK17B CRTC3 RNF130 IL21R RHOB IFNGR1 IL1R2 FAU PIM3 ZEB2 NFKBIE DENND4A LST1 KRAS CTSC CDKN1A PPP1R15A ZFAND5 DUSP5 CLEC6A IFI30 NEURL3 STAP1 BTG2 LY86 PLAUR RGS1

Column: CBF-40-718-s006.xlsx-cDC2b-gene
Genes (347): RGS2 TGIF1 MYL12B RPL21 VDAC2 NDUFB9 DGUOK DBNL DYNLT2B TNNI2 UCHL3 PGLYRP1 PRELID3B ATP5F1E PSMC3 RBMXL1 MED30 PSMA2 PSMA3 PSMC4 SUMO1 PKM SYF2 SNRPD2 AIF1 PAIP2 RPS9 RTCB GABARAP BUD31 EIF3I GLRX3 DNAJB6 LAMTOR3 RPS7 EIF5A PNPO EXOSC5 FAU CDC42 PSMB9 ATP6V1D TPD52 MED29 CYB5A WTAP SNRPG AIMP1 NCF4 MRPL13 EEF1A1 RRAD RPL23A PSMA6 LLPH RPL5 UBE2E2 ENO1 HNRNPF TXN CHCHD3 AP2S1 DDT SSB UTP3 RILPL2 COPS9 GLRX UQCRB PCNA ROMO1 MAPRE1 KHDRBS1 MAP1LC3B CCT5 CAPZB MRPL42 GGTA1 CAPNS1 CKB HSPA8 HDAC1 SH3BGRL CD24 TMSB4X ATP5PF MDH1 PPP1R14A SMIM3 RAP1B ATP6V1F NDUFB3 RPL18A RPS29 PPP1R11 TBC1D9 AIP CCT4 PSMB7 HIGD2A HMOX2 ATP5IF1 RPL19 GOT1 COX7A2L TNFAIP2 YWHAH RP2 ATP5PB EPSTI1 CLTB RPS27 EEF2 NDUFB5 SEPTIN1 LDHA CHURC1 CD8A LMO2 PLK3 POMP UBC SLC25A5 RACK1 EFHD2 NCOA7 PLAC8 CNBP S100A4 RPS23 GSN COX14 ARHGDIB BZW1 HAUS8 RPS11 NEDD8 RPL32 DDA1 CORO1A COTL1 YWHAQ EIF3H NUBP1 MRPS21 METAP2 ARL3 ARPC2 MED21 MORF4L1 SUCLG1 SLC25A3 MAGOH SDHAF4 MYL12A MRPL40 TRAFD1 PSMD12 DNAJC8 TP53 PTP4A1 SAMHD1 ATF3 RPL22 NUDT14 MRPL58 RASSF5 HSPE1 TPM3 CDC37 EMC2 IFRD1 RPL12 UBL5 IVNS1ABP ASB2 PTRHD1 ATP5PD ATP5F1D NDUFB7 ISCU HINT2 NPM1 ASNSD1 BORCS8 ELOF1 TXNDC9 UCP2 NOP53 PFDN5 NOL7 PARVG FYRD1 RPLP1 RPS27A GPSM3 NAP1L1 VDAC3 CASP6 PLEK PRDX3 UBALD2 GRPEL1 EIF3E SNU13 RPS4X JTB OAT RBM3 PTS TRAPPC2L HFE ANAPC11 PFDN1 CCT3 GTPBP4 GLTP STX7 VDAC1 LYPLA2 R3HDM4 CORO1B VASP CYB5R3 SKAP2 WASHC3 RPL37A EEF1B2 RPS24 HNRNPK TALDO1 TCEA1 PSMB5 RPL11 PDCL3 COMMD3 PPP1CA RAB2A APBB1IP STXBP2 FERMT3 RPL6 EIF3K GCH1 RGS10 DPY30 ALDOA RRAGA HYPK RBBP4 ANAPC13 SHTN1 RPL7A RAC2 RAP1A H3-3A ATP5MK ARPC5 PRDX1 RPL36AL MDH2 CIB1 PSMA4 NDUFS4 RHEB IER5 POLD4 POLR1D FLNB STK24 ARF1 KGD4 RPL34 SYS1 DLGAP4 CCT8 PRDX6 DDX39A CLTA NT5C SRP19 HSBP1 CAPZA2 HPRT1 ARPC3 SEPTIN6 SLC25A33 CHMP5 VAMP8 TOMM7 TIMM8B LIMD2 ST13 EMD SLC25A4 MRPS15 MRPL52 EDF1 PAFAH1B3 COQ10B RPL14 CNN2 ACTG1 EIF4A2 RPA3 FUCA1 SOD2 RALA ATP5F1C RPL17 DCTN3 SRSF3 GDI2 RAB11A PIGQ NAP1L4 UBE2L3 TSLIG1 HCLS1 UBE2F PSME1 GOLGA7 TONSL POLR2G SAMM50 ROGDI COX17 ACTL6A SDHD UQCRC2 NDUFA6 ECH1 RGS1 LSP1 IDH2 EVL LGALS3 DAZAP2 NDUFS8 UBA52 PIN4 EMC6 EIF3L GNA13 EIF4A1 BTF3 COMMD4

Column: CBF-40-718-s006.xlsx-cDC2b-Gene_list_devoid_of_ribosomal_proteins_and_pseudogenes
Genes (321): PSMA6 UTP3 EIF3L RACK1 SOD2 SNRPG FERMT3 COX14 CAPZA2 EIF3K AIMP1 KHDRBS1 TRAPPC2L DLGAP4 STXBP2 ATP5MK BZW1 MRPL42 TBC1D9 EIF3H TSLIG1 FLNB COX17 NDUFS4 PNPO LLPH POLR2G HDAC1 TRAFD1 TXNDC9 UBL5 JTB ECH1 EMC2 RP2 UBALD2 POMP TPD52 PLK3 NT5C CKB TNFAIP2 CNBP EEF1B2 NDUFB7 PSMC4 METAP2 SAMM50 SKAP2 MORF4L1 DBNL SSB PTS CYB5A DNAJC8 EIF3E MYL12B DGUOK TGIF1 VAMP8 TNNI2 CIB1 MRPL58 GOT1 PARVG EXOSC5 RAB2A DDA1 PPP1CA PRELID3B SAMHD1 PGLYRP1 GGTA1 ACTL6A RAB11A PSMA2 PTRHD1 STK24 GTPBP4 ATP6V1F POLD4 SRP19 ATP5PB TXN RAP1B VDAC3 COX7A2L UBC SLC25A5 SDHD SNRPD2 HINT2 CCT8 S100A4 FAU ALDOA CHURC1 SLC25A4 RRAD PSMA3 UQCRB ELOF1 GPSM3 CORO1B MRPL13 CASP6 PSME1 CAPNS1 COQ10B ASNSD1 ATP5F1D AIF1 SLC25A33 NDUFB3 HSBP1 PSMD12 DAZAP2 EMD AIP AP2S1 NUBP1 FUCA1 MED21 TIMM8B PCNA NDUFB5 CHMP5 CORO1A BTF3 HCLS1 LAMTOR3 PRDX1 HSPA8 SNU13 COMMD3 PIN4 RBMXL1 H3-3A MRPS15 PRDX6 ARF1 PSMC3 PIGQ EPSTI1 EVL TMSB4X CD8A RRAGA PKM MED29 RALA RAP1A IFRD1 LSP1 FYRD1 HSPE1 UBA52 DPY30 TALDO1 WASHC3 GCH1 YWHAH RILPL2 GLTP EIF5A PDCL3 ENO1 RBM3 VDAC1 PSMB9 IER5 KGD4 MYL12A UBE2L3 NDUFB9 ROGDI RAC2 CDC42 SEPTIN6 PSMB7 RPA3 ANAPC11 NCOA7 ATP5IF1 NDUFA6 GLRX3 VDAC2 HIGD2A COMMD4 MDH1 PSMB5 UCP2 ARHGDIB PAFAH1B3 NOL7 UBE2E2 GRPEL1 ATF3 CDC37 ATP5PF UQCRC2 PPP1R14A RGS1 EIF4A1 PPP1R11 RHEB EEF1A1 COPS9 IDH2 SMIM3 ATP5F1C NUDT14 LIMD2 MAP1LC3B ACTG1 ARPC5 R3HDM4 ROMO1 ST13 ASB2 BUD31 CYB5R3 SHTN1 DYNLT2B LGALS3 CD24 EFHD2 RTCB MED30 ATP6V1D PRDX3 VASP ARL3 NAP1L1 CCT4 PFDN1 CCT5 WTAP RBBP4 PAIP2 EIF4A2 ARPC2 DDX39A PLAC8 CLTB MRPS21 NAP1L4 EEF2 DDT SLC25A3 HAUS8 SRSF3 GABARAP NOP53 HMOX2 STX7 MAPRE1 SUCLG1 SEPTIN1 DCTN3 LDHA GDI2 TPM3 SYF2 NCF4 NEDD8 LYPLA2 POLR1D CNN2 COTL1 UCHL3 CLTA PTP4A1 SUMO1 CHCHD3 TONSL RASSF5 ATP5F1E IVNS1ABP HNRNPF MRPL40 RGS10 SH3BGRL EDF1 HNRNPK ATP5PD GOLGA7 NPM1 TOMM7 TCEA1 DNAJB6 EMC6 SYS1 RGS2 EIF3I PFDN5 GLRX GNA13 HPRT1 APBB1IP HYPK MRPL52 MAGOH NDUFS8 LMO2 GSN UBE2F CCT3 PLEK ANAPC13 PSMA4 MDH2 SDHAF4 YWHAQ ARPC3 TP53 ISCU BORCS8 HFE OAT CAPZB

Column: CBF-40-718-s006.xlsx-cDC2c-gene
Genes (32): MAP3K1 BMP2K DNASE1L3 PTAFR PIM1 SRRM2 S100A11 CDKN1B MARF1 PTPN22 ACTB SLC39A1 GNB1 RPL13A CBX3 KDM6B LRRC58 PDCD4 ACTR2 NOTCH2 CDV3 MCMBP BIRC6 PKIB MDH2 SKIL ALKBH5 GM2A RPGRIP1 OTUB1 GSK3B NCOA3

Column: CBF-40-718-s006.xlsx-cDC2c-Gene_list_devoid_of_ribosomal_proteins_and_pseudogenes
Genes (31): RPGRIP1 NOTCH2 ALKBH5 GSK3B MAP3K1 PTPN22 PKIB GM2A NCOA3 DNASE1L3 KDM6B SLC39A1 SRRM2 CBX3 SKIL MDH2 PTAFR ACTR2 S100A11 BMP2K CDKN1B OTUB1 MARF1 CDV3 LRRC58 PIM1 MCMBP GNB1 ACTB PDCD4 BIRC6

Column: CBF-40-718-s006.xlsx-cDC2d-gene
Genes (214): B4GALNT1 BRI3 NRM PVR MCEMP1 B9D2 MPND DDX5 ARHGDIB GABARAPL1 CCND1 MED11 GSR CYBA GRK3 CREM PTPRC OTULINL RAB24 PGLYRP1 ST8SIA4 RAP1A LTB BCL3 NAPSA CD37 SUMO2 UBE2E2 CTSA CYRIA REL SHISA5 IL4I1 RUNX3 M6PR PRKCB APEX1 YBX3 TLE5 TMEM176B SDHAF1 FLT3 IFI30 VPS37B SLAMF7 TCF4 CLPTM1 MORF4L1 NDUFS3 RHOG CD74 MTHFS PDE4B TAMALIN TECR SIRPA TUBA1A MARCKSL1 SRSF6 PEX16 SPI1 P2RY10 SAMSN1 TRMT112 FCER1G MDH2 BCAS2 IKBKB PTOV1 SRSF5 SMIM14 NFKB1 ZFP36L1 REST CD7 SMC6 TRPS1 TMEM176A SRI CRTC3 MARVELD1 CD47 PLEK ANXA5 IER2 FTH1 SARAF GCH1 AEBP2 KIT CD300A IFITM1 TBC1D4 IL21R ADAP1 TNFAIP8 SPECC1 S100A6 ARHGEF2 S100A4 TMEM147 TRAF4 CTSH KLRD1 TRAF1 REEP3 SPNS3 CYRIB TSPAN13 RRAS2 NR1I4 SLC44A2 TIFA RAB21 KLF13 DYNLT2B IFITM2 MPC1 SYNGR2 FBRSL1 PTPN6 PHPT1 PEPD EMC10 SLC46A3 ARL4C MATK PSMD8 PLAC8 LY86 UBE2I GPR183 HAUS8 RELB FOXP1 ROGDI CFP GSTO1 LAPTM5 TPM4 RNF130 CIRBP DTX1 PTP4A3 KNOP1 KMT2E POLB ATP5PD CYBB STK17B RAMP3 ANKRD13A GPM6B PXDC1 NUAK2 PET100 PHC1 RSU1 MEF2C CTSZ NFAM1 PLXNC1 CD48 GSN IL1R2 NFKBIE STAT4 PPDPF FGR NONO LAG3 CYB5R3 IKZF1 EVI2A TMBIM6 PRDX6 LIMD2 BCL11A RGL1 CNN2 CDC42SE1 BIN1 CRLF3 STAP1 LTA4H RBM4B TRAPPC5 MAP3K14 SEMA4D H3-3A MIF4GD MED29 FLVCR1 SMAP2 MKRN1 BHLHE40 IL2RG SEMA7A GGTA1 CD82 CDC5L ARL6IP5 GPX4 EHD1 DENND4A LYSMD2 IDH2 AVPI1 TMEM14C FLNB ADAM23 CTSS HERPUD1 RPS19

Column: CBF-40-718-s006.xlsx-cDC2d-Gene_list_devoid_of_ribosomal_proteins_and_pseudogenes
Genes (213): IFI30 ATP5PD M6PR BCL3 SMIM14 FLNB NUAK2 CFP PRDX6 LTA4H TMEM147 RNF130 TSPAN13 GPX4 DYNLT2B NAPSA TLE5 IL2RG PTPRC MED29 PPDPF BCAS2 PDE4B RBM4B ST8SIA4 SARAF CYB5R3 GPM6B CRTC3 BIN1 CD37 SRSF5 KLRD1 P2RY10 IER2 MCEMP1 EVI2A SAMSN1 MED11 GPR183 LIMD2 BRI3 ANXA5 CDC5L GSTO1 MATK AVPI1 IFITM2 CTSS LY86 SPI1 B9D2 MTHFS PTOV1 SPECC1 UBE2E2 TMEM176B OTULINL PLEK TRAF4 HERPUD1 CD74 REEP3 IDH2 TMEM176A DTX1 FLT3 NFKBIE EMC10 ADAP1 SRSF6 TNFAIP8 VPS37B TMBIM6 SMC6 CNN2 YBX3 RAB21 SIRPA MAP3K14 PSMD8 BCL11A REL PLXNC1 PEX16 ADAM23 NRM NR1I4 CYRIA PHPT1 PXDC1 PLAC8 CD47 FTH1 IL4I1 NFKB1 GSR NDUFS3 IKZF1 KLF13 DDX5 STAP1 PHC1 ROGDI SEMA4D FGR SUMO2 IL1R2 S100A6 STK17B TRAPPC5 SLAMF7 CD48 POLB S100A4 SRI NONO TIFA LAPTM5 CTSH RAB24 SMAP2 MPC1 NFAM1 IKBKB CIRBP PTP4A3 FOXP1 RGL1 HAUS8 ANKRD13A GABARAPL1 GRK3 TMEM14C SYNGR2 LTB TUBA1A STAT4 SEMA7A RSU1 MORF4L1 MDH2 ARL6IP5 RELB IFITM1 AEBP2 ARL4C PEPD SLC44A2 PTPN6 ZFP36L1 B4GALNT1 MARVELD1 CREM PRKCB FCER1G APEX1 ARHGEF2 SPNS3 RAMP3 GCH1 CYBB SHISA5 TECR TAMALIN FBRSL1 GGTA1 SDHAF1 MARCKSL1 TBC1D4 KIT DENND4A CDC42SE1 PET100 CCND1 RRAS2 MKRN1 UBE2I CD300A CRLF3 TPM4 FLVCR1 CTSZ RUNX3 LAG3 TCF4 CYRIB REST TRAF1 EHD1 RHOG LYSMD2 ARHGDIB RAP1A CD7 PVR TRPS1 CYBA H3-3A CTSA PGLYRP1 MPND KMT2E MIF4GD CLPTM1 CD82 GSN BHLHE40 SLC46A3 KNOP1 MEF2C IL21R TRMT112
